Paper: PMC6425874
Source: Rummagene, which extracts columns of genes from supplementary tables. Genes are given as human symbols even where the study used another organism, and not in the table's order.

Column: db180573.nxml--Closest_gene
Caption: 0.063 and P = 3.7 × 10−8 and P = 4.2 × 10−8, respectively (**Table 2**)  Top loci in the FinnDiane HbA1c GWAS and results from replication in other T1D cohortsβ (95% CI)*LPPR4RAF1MEAT6DPP6TMEM74SYKRXFP2FANCIPHLDB3
Genes (8): DPP6 FANCI PHLDB3 PLPPR4 RAF1 RXFP2 SYK TMEM74
